Source: Rummagene, which extracts columns of genes from supplementary tables. Genes are given as human symbols even where the study used another organism, and not in the table's order.

Genes (90): APC, APC2, APCDD1, BAMBI, BTRC, CAMK2D, CAMK2G, CBY1, CCAR2, CCDC88C, CCND1, CCND2, CHD8, CREBBP, CSNK1E, CSNK2A1, CSNK2A2, CSNK2B, CTBP1, CTBP2, CTNNB1, CTNNBIP1, CTNND2, CUL1, DAAM1, EP300, FBXW11, FZD2, FZD3, FZD6, FZD7, FZD8, GPC4, GSK3B, INVS, JUN, LEF1, LRP6, LZTS2, MAP3K7, MAPK10, MAPK8, MAPK9, MCC, NFATC3, NLK, PLCB1, PLCB4, PPARD, PPP3CA, PPP3CB, PPP3CC, PPP3R1, PRICKLE2, PRKACA, PRKACB, PRKCA, PSEN1, RAC3, RBX1, RHOA, ROCK2, ROR1, ROR2, RSPO2, RSPO3, RUVBL1, SENP2, SERPINF1, SFRP1, SIAH1, SKP1, SMAD3, SMAD4, TBL1X, TBL1XR1, TCF7, TCF7L1, TCF7L2, TLE1, TLE3, TLE4, TP53, TPTEP2-CSNK1E, VANGL2, WNT2B, WNT5A, WNT5B, WNT7B, ZNRF3
Column: joces-138-264092-TableS2.xlsx-Wnt_cluster_7_vs_other_clusters-Comparison_of_Wnt_in_mutant_cells_from_cluster_7_with_mutant_cells_from_all_other_clusters

Genes (20): APCDD1, BAMBI, CBY1, CCND1, FZD2, FZD6, MCC, PPP3CC, PRICKLE2, ROR2, RSPO2, RSPO3, SERPINF1, SMAD3, TBL1X, TLE3, WNT2B, WNT5A, WNT5B, ZNRF3
Column: joces-138-264092-TableS2.xlsx-cl_7_mut_vs_co_high_expression-Comparison_of_mutant_vs_control_cells_in_cluster_7_genes_more_highly_expressed_in_cluster_7

Genes (18): APC, APC2, AXIN2, FOXM1, FRAT1, FRAT2, LRP6, MCC, NKD1, WNT1, WNT10A, WNT10B, WNT2B, WNT3, WNT3A, WNT7B, WNT8B, WNT9A
Column: joces-138-264092-TableS2.xlsx-cl_7_mut_vs_co_selected_Wnt-Comparison_of_mutant_vs_control_cells_in_cluster_7_selected_Wnt_components

Genes (30): AXIN1, AXIN2, BMP4, CDX1, DKK1, DKK2, DKK3, DKK4, FN1, FOXN1, GBX2, GREM1, GREM2, IRX1, JAG1, L1CAM, LEF1, MYC, MYCBP, NEUROD1, NEUROG1, NKX2-2, NLK, PITX2, RUNX2, SALL4, SIX3, SNAI1, SNAI2, SNAI3
Column: joces-138-264092-TableS2.xlsx-cl_7_mut_vs_co_Wnt_target_genes-Comparison_of_mutant_vs_control_cells_in_cluster_7_Wnt_target_genes

Genes (5): GLI1, GLI3, PTCH1, SMO, SUFU
Column: joces-138-264092-TableS3.xlsx-comparison_mut_vs_co_cluster_7-Comparison_of_mutant_versus_control_cell_in_cluster_7

Genes (17): AHI1, ARL13B, B9D1, BBS4, CC2D2A, CCP110, FAM161A, IFT122, IFT20, IFT88, IQCB1, NPHP1, PCM1, RPGR, TCTN1, TMEM216, TMEM67
Column: joces-138-264092-TableS6.xlsx-ciliary_genes_cluster_7_vs_rest-Comparison_selected_ciliary_genes_in_cluster_7_compared_to_all_other_clusters_mutant_cells_only

Genes (23): AHI1, ARL13B, B9D1, BBS4, CC2D2A, CCP110, FAM161A, IFT122, IFT140, IFT20, IFT88, IQCB1, NPHP1, NPHP4, OFD1, PCM1, RAB8A, RPGR, RPGRIP1, TCTN1, TMEM216, TMEM67, ZNF423
Column: joces-138-264092-TableS6.xlsx-mutant_vs_control_all_cells-Comparison_ciliary_genes_mutant_versus_control_all_cells_from_all_clusters; joces-138-264092-TableS6.xlsx-mutant_vs_control_cluster_in_7-Comparison_ciliary_genes_mutant_versus_control_only_cluster_7_cells

Paper: PMC12633733
